Paper: PMC7909629
Gene lists read by software from the paper's tables and supplementary files (Rummagene). Names were converted to human gene symbols, whatever the organism studied; row order is not kept.

Column: pgen.1009354.s014.xlsx-Sheet1-Human_gene
Caption: **S2 Table**  The information on 95 hits from the Drosophila eye screen, their human orthologs; the effects of the depletion of their human orthologs on the proliferation of human cancer cell lines from the Marcotte/COLT, DRIVE, AVANA, and DEPMAP projects (0 –no effect, 1 –significant effect); and results from SPAGEfinder on the interactions of their human orthologs and RB1 in cancer samples from human patients.(XLSX)  Click here for additional data file
Genes (166): WTIP, NIPBL, HSPA1B, RPS29, CTAGE4, HSPA6, MED12L, LIPM, MYCBP2, EIF4A3, BTRC, SEC31B, DOT1L, E2F3, KMT2D, CHD5, SOX2, HDAC2, PIAS2, PIP5K1C, NEURL1B, SUMO3, EXOSC1, BUD31, TAF1L, DNAJC18, KCNQ5, SPTA1, PIP5K1A, CNOT1, EPC1, MIA2, TLK2, TAF1, PIP5K1B, DIS3, PPP2R1A, NUP214, ATP6V0D2, CCNL1, PIAS1, TJP2, CHD4, RACGAP1, DHX8, EPN3, RING1, U2AF1, AURKB, KDM5B, KDM5A, CCNL2, RAN, KCNQ4, CDC27, MRGBP, PSMA3, CSE1L, MYL12B, KHDRBS2, KHDRBS1, U2AF2, SUMO4, NEURL1, KMT2A, RSBN1L, CHD3, MED12, EP400, RPS4Y1, LIMD1, KHDRBS3, POLR2D, SEC23IP, CTAGE8, FBXW11, EIF4G1, HDAC1, KIN, NEURL3, E2F1, KDM5C, EPN2, UBA1, SPTAN1, CUL4A, CUL4B, SKP1, RBPJ, HSPA8, TNNI3, CUL3, MYL12A, SRCAP, EIF3M, KMT2B, U2AF1L4, AJUBA, KMT2C, DDHD2, UBE2B, SNRPF, SNRPC, TJP3, CTAGE9, PPP1CC, RSBN1, TXNL4A, SNAP29, UBA7, UBE2A, SUMO2, SOX1, AURKA, CDC40, PGAM4, NUP88, TADA2A, GTPBP4, EPC2, SEC31A, SUPT6H, TNNI2, KCNQ1, DNAJB12, PPWD1, CCNA2, NKAPL, ATP6V0D1, PIAS3, PAX5, PPP1CA, RNGTT, SOX3, PAX2, DDX5, MFAP1, BLOC1S2, TLK1, NKAP, DDX17, PIAS4, EIF4G3, CDC5L, CCNA1, SNRNP70, DLG5, WAPL, LIPF, TNNI1, TJP1, MIA3, DHX16, PSMD7, PPP4C, LIPA, RPS4X, PRPF4, PSMC6, MRPL37, RPL21, RNF2, EPN1, PSMD13, TSC2, PAX8

Column: pgen.1009354.s014.xlsx-Sheet1-RB1_partner_gene
Genes (166): TAF1, CNOT1, TNNI1, U2AF1L4, CUL4B, PGAM4, LIPM, KDM5A, POLR2D, TSC2, DDX5, HSPA1B, CTAGE4, SEC31B, TJP1, DOT1L, PPP1CA, TLK1, MIA3, LIPF, RPS4X, CDC40, MYCBP2, GTPBP4, CCNL1, PIAS4, SKP2, DDX17, EIF4G3, AURKB, SNRPC, FBXW11, RPS4Y1, TJP2, LIMD1, CHD3, PPP1CC, MFAP1, HDAC2, RPL21, PSMA3, DDHD2, AJUBA, NKAPL, MIA2, KCNQ4, TAF1L, TNNI3, RNGTT, CCNL2, RNF2, PRPF4, SUMO2, HSPA8, TADA2A, PAX2, CCNA1, HSPA6, MRGBP, KCNQ1, DHX8, DHX16, EPC1, CUL4A, KHDRBS1, SPTAN1, TLK2, CTAGE8, NUP88, BTRC, CHD5, EP400, KMT2B, DICER1, MED12, E2F3, SEC23IP, SKP1, PPP2R1A, SUMO4, EXOSC10, RSBN1, UBE2A, NEURL1B, PIP5K1A, SNRNP70, TJP3, UBE2B, PGAM2, KMT2D, BLOC1S2, EIF4G1, KHDRBS2, MYL12A, NKAP, DNAJB12, PIP5K1C, KMT2A, EPN3, RACGAP1, PGAM1, EIF3M, E2F1, RAN, EIF4A3, KDM5C, KIN, KMT2C, PSMD13, DIS3, ATP6V0D2, HDAC1, CTAGE9, LIPA, PPP4C, UBA7, U2AF2, PIAS2, CDC5L, SEC31A, KCNQ5, WTIP, ATP6V0D1, RING1, CSE1L, CDC27, BUD31, PSMD7, SNAP29, SOX3, DNAJC18, SUPT6H, NIPBL, RSBN1L, CUL3, PIAS3, PSMC6, RPS29, KDM5B, U2AF1, MRPL37, CCNA2, UBA1, PAX8, EPN1, DLG5, PAX5, CHD4, PPWD1, SUMO3, SPTA1, TNNI2, RBPJ, PIP5K1B, TXNL4A, SOX1, SOX2, MYL12B, PIAS1, NUP214, NEURL3, AURKA, SNRPF, KHDRBS3, SRCAP, MED12L

Column: pgen.1009354.s014.xlsx-Sheet1-Human_gene_1
Genes (168): TJP1, TAF1, RAN, HSPA6, FBXW11, TLK1, ATP6V0D1, SNRPC, MIA2, SKP2, E2F1, RPL21, PSMA3, MYL12B, CNOT1, PIP5K1C, EPN3, CCNA2, PRPF4, KMT2D, LIMD1, HSPA8, MFAP1, PAX5, RSBN1L, KCNQ5, MIA3, KHDRBS2, PPWD1, SUPT6H, SOX2, TJP2, RNF2, TNNI1, SEC23IP, PSMD7, TJP3, U2AF1L4, RBPJ, PIP5K1A, MYL12A, KMT2C, SEC31A, EXOSC10, SNRNP70, TADA2A, DDX17, DNAJC18, TNNI3, E2F3, ATP6V0D2, PAX8, RPS4Y1, UBE2B, CUL4B, AURKA, MRGBP, PSMD13, PIAS3, DHX16, SPTA1, RNGTT, CDC5L, CHD5, SNRPF, WAPL, CCNA1, CDC27, RING1, SEC31B, LIPM, RSBN1, TSC2, EP400, RACGAP1, HSPA1B, KCNQ1, BUD31, PAX2, BLOC1S2, LIPF, EPC1, GTPBP4, RPS29, RPS4X, MED12L, CHD3, SKP1, KMT2A, CTAGE4, MED12, AURKB, TXNL4A, KIN, NEURL3, CDC40, PGAM4, NEURL1, PIP5K1B, UBA7, CUL4A, AJUBA, NIPBL, HDAC2, NKAP, BTRC, SNAP29, DOT1L, PIAS2, CHD4, MYCBP2, PPP1CC, SUMO3, KCNQ4, WTIP, CCNL2, EPN1, DLG5, EIF4G1, DDHD2, SOX3, PPP4C, NUP214, SPTAN1, SRCAP, MRPL37, KHDRBS1, TNNI2, DIS3, CUL3, DDX5, CCNL1, U2AF1, KDM5B, TAF1L, PSMC6, DNAJB12, TLK2, PPP1CA, SUMO4, DICER1, U2AF2, EIF4A3, LIPA, PPP2R1A, DHX8, EIF4G3, UBA1, PIAS1, CTAGE9, SOX1, PIAS4, POLR2D, SUMO2, PGAM2, CSE1L, NUP88, KDM5C, KDM5A, NEURL1B, UBE2A, KHDRBS3, NKAPL, CTAGE8, PGAM1, KMT2B, EIF3M, HDAC1

Column: pgen.1009354.s015.xlsx-Sheet1-Full_list
Caption: Fig 4C and **S3 Table**  Subsets of genes that have been used for the connectivity map analysis and top 20 drugs retrieved for each subset.(XLSX)  Click here for additional data file
Genes (169): RPS4X, MYL12A, KHDRBS3, NKAPL, UBE2B, CUL3, HDAC2, KHDRBS1, TLK1, MRGBP, PIAS3, KMT2D, SKP2, UBA7, TJP3, KDM5A, RACGAP1, SOX3, CHD4, WTIP, MRPL37, PSMD13, GTPBP4, DIS3, MED12, NUP88, HSPA8, HDAC1, SUMO4, PPP1CC, TAF1L, SPTA1, PSMC6, RBPJ, WAPL, CCNL1, SNRPF, NEURL1, PIP5K1C, CHD3, EIF4G1, UBA1, TNNI1, SNRPC, BTRC, CCNL2, LIPA, CCNA1, CCNA2, ATP6V0D1, CDC27, PPP1CA, KCNQ4, SNAP29, EIF4A3, DOT1L, SUPT6H, DLG5, EP400, SKP1, SEC23IP, EPN3, CUL4B, EPN1, PGAM2, RPL21, RSBN1L, AURKB, PAX2, KCNQ1, CUL4A, DNAJC18, PAX8, POLR2D, AJUBA, PRPF4, TAF1, DHX16, SEC31B, DDX5, E2F3, CTAGE4, RING1, CDC40, EIF3M, PPWD1, RAN, FBXW11, KIN, CDC5L, PSMD7, DDHD2, RPS29, SRCAP, SOX1, RPS4Y1, TNNI2, TNNI3, CHD5, PSMA3, RNGTT, SEC31A, DICER1, NIPBL, KMT2C, MIA2, KHDRBS2, PIAS1, CTAGE9, SNRNP70, U2AF2, PGAM1, RNF2, BLOC1S2, PGAM4, DHX8, TJP2, PIAS4, MFAP1, SPTAN1, PIP5K1B, PIP5K1A, KMT2B, SOX2, TLK2, KCNQ5, EXOSC10, SUMO3, BUD31, PPP2R1A, DDX17, KMT2A, CSE1L, HSPA1B, DYRK1A, CTAGE8, RSBN1, MED12L, TADA2A, NUP214, DNAJB12, MIA3, AURKA, PIAS2, PAX5, NEURL3, NKAP, MYL12B, NEURL1B, SUMO2, ATP6V0D2, HSPA6, CNOT1, TJP1, MYCBP2, LIPF, UBE2A, EIF4G3, U2AF1L4, EPC1, TSC2, PPP4C, KDM5B, LIPM, KDM5C, TXNL4A, E2F1, LIMD1, U2AF1

Column: pgen.1009354.s015.xlsx-Sheet1-Subset_1
Caption: Fig 4C and **S3 Table**  Subsets of genes that have been used for the connectivity map analysis and top 20 drugs retrieved for each subset.(XLSX)  Click here for additional data file
Genes (44): NUP214, HSPA8, U2AF1, HSPA1B, SOX1, RING1, FBXW11, SKP1, LIPM, E2F1, PPP1CC, DHX16, DDX17, NUP88, DDX5, PPP1CA, AURKB, EIF4A3, CSE1L, EP400, CNOT1, U2AF2, TNNI3, TAF1, CDC27, POLR2D, NKAPL, RNF2, E2F3, UBA1, TADA2A, RACGAP1, KMT2D, CDC40, CCNA2, PGAM2, PGAM1, SKP2, PSMD7, RAN, PIP5K1C, PSMA3, SNRPF, PIP5K1B

Column: pgen.1009354.s015.xlsx-Sheet1-Subset_2_updated
Caption: Fig 4C and **S3 Table**  Subsets of genes that have been used for the connectivity map analysis and top 20 drugs retrieved for each subset.(XLSX)  Click here for additional data file
Genes (65): DHX8, CDC27, BLOC1S2, SOX1, MYL12B, AJUBA, PPP4C, DOT1L, GTPBP4, KHDRBS2, RNF2, MRGBP, CCNL2, E2F3, EIF4A3, KDM5A, E2F1, RNGTT, SPTA1, PSMD7, CCNA1, TNNI3, PIP5K1A, NEURL1B, NIPBL, TNNI2, CHD4, EP400, CCNL1, KDM5C, PSMC6, SNRPC, KHDRBS1, SUMO3, RACGAP1, PAX8, SUMO2, TAF1L, MYL12A, DHX16, SOX2, RAN, ATP6V0D2, RSBN1L, PGAM1, EIF4G1, AURKB, PIAS3, HSPA6, PSMA3, PRPF4, KCNQ5, PIP5K1B, HDAC2, EXOSC10, UBE2A, KMT2D, UBE2B, AURKA, LIPA, CNOT1, TADA2A, POLR2D, CCNA2, PPWD1

Column: pgen.1009354.s015.xlsx-Sheet1-Subset_3_updated
Caption: Fig 4C and **S3 Table**  Subsets of genes that have been used for the connectivity map analysis and top 20 drugs retrieved for each subset.(XLSX)  Click here for additional data file
Genes (22): PGAM1, EP400, PSMA3, PIP5K1B, RACGAP1, SKP2, AURKB, EIF4A3, PSMD7, CNOT1, TNNI3, SOX1, KMT2D, E2F1, RAN, TADA2A, POLR2D, CCNA2, E2F3, DHX16, RNF2, CDC27
